Paper: PMC7167290
Gene lists read by software from the paper's tables and supplementary files (Rummagene). Names were converted to human gene symbols, whatever the organism studied; row order is not kept.

Column: LSA-2019-00577_TableS4.xlsx-Ubiquitin-Gene_Symbol
Genes (85): TSPAN1, RIOK3, WDR88, ARHGAP4, CHORDC1, POLR2H, SCO1, MOB3C, AKTIP, ARRDC1, UBE2D2, IDH1, ILRUN, TECR, VPREB1, STAM, MYL10, RNF34, DCUN1D1, RAD18, CDK13, CYSTM1, FAF1, LILRA4, RHBDD1, LYZL2, OTUB2, UBE2V1, MTRFR, PLSCR1, POLR3K, RPS17, GJB2, NPLOC4, PIBF1, UBASH3B, SYK, SMAD1, HSPBAP1, KCNA4, SQSTM1, DNAJB2, MYO9A, UBXN6, ANKRD37, FST, RAD23A, FAF2, PLA2G4D, SPP1, GRIPAP1, H1-2, LYZL1, ACSM3, UBL7, UBA1, TRIM52, KIF3C, IKBKE, PTMS, FAM241A, UBAC1, UBE2E2, NEK10, ANKS4B, INVS, SF3B2, UBE2K, OPTN, ALDH2, CAPZB, PSAT1, APPL1, UBQLN1, EID3, C1QC, PTPA, EXOC5, TSPAN9, UBE2D3, GLYATL2, UBE2D1, CAMKMT, UBE2W, TADA2A

Column: LSA-2019-00577_TableS4.xlsx-SUMO1-Gene_Symbol
Genes (33): DNAJB2, UBAC1, STAM, TMEM207, BEAN1, ZCCHC12, SMOX, PSMD4, TPI1, P4HA2, RNF130, TRIM39, ATXN3, TOM1L2, TMEM174, NPLOC4, RHOBTB1, ZMYM5, RAN, RNF128, SUSD6, UBQLN4, UBE2D3, RNF11, ZFAND5, HGS, LDLRAD4, TMEM252, FBXW11, USP5, ARRDC1, RNF34, UBE2D2

Column: LSA-2019-00577_TableS4.xlsx-122-protein_signature-Gene_Symbol
Genes (110): RAD18, POLR3K, INVS, VPREB1, SMAD1, MOB3C, UBE2V1, FAF1, FBXW11, UBAC1, LDLRAD4, TMEM207, PLSCR1, UBE2D3, GLYATL2, NPLOC4, TRIM52, MYO9A, STAM, TPI1, USP5, ALDH2, SQSTM1, OTUB2, PIBF1, ZMYM5, UBE2K, WDR88, RIOK3, CDK13, UBXN6, FST, RPS17, PTPA, SF3B2, LYZL2, UBQLN1, UBE2D2, UBQLN4, PSMD4, EID3, TMEM174, SCO1, EXOC5, PTMS, FAM241A, CYSTM1, OPTN, HGS, AKTIP, NEK10, IKBKE, POLR2H, GJB2, ANKS4B, RHOBTB1, RNF128, HSPBAP1, KIF3C, TSPAN9, MYL10, TOM1L2, RNF34, TRIM39, CAPZB, CHORDC1, UBASH3B, CAMKMT, ARRDC1, ZCCHC12, TADA2A, GRIPAP1, KCNA4, ARHGAP4, TMEM252, UBE2D1, UBL7, BEAN1, ANKRD37, FAF2, RNF11, PLA2G4D, UBA1, APPL1, DNAJB2, RAN, SMOX, ATXN3, SUSD6, UBE2W, UBE2E2, LILRA4, RHBDD1, SPP1, SYK, MTRFR, ZFAND5, P4HA2, LYZL1, ACSM3, PSAT1, TECR, DCUN1D1, C1QC, ILRUN, TSPAN1, RNF130, H1-2, RAD23A, IDH1

Column: LSA-2019-00577_TableS4.xlsx-23-protein_signature-Gene_Symbol
Genes (23): RNF34, ARRDC1, NPLOC4, UBE2D2, PLSCR1, RNF11, NEK10, STAM, ATXN3, FAF1, IDH1, TMEM252, HGS, UBAC1, ZMYM5, OPTN, POLR3K, UBE2K, SQSTM1, DNAJB2, TRIM39, BEAN1, DCUN1D1

Column: LSA-2019-00577_TableS4.xlsx-XMap_tested-Unnamed_4
Genes (11): IDH1, UBAC1, NEK10, ATXN3, NPLOC4, UBE2K, SQSTM1, FAF1, STAM, ARRDC1, UBE2D2

Column: LSA-2019-00577_TableS1.xlsx-Ubiquitin-modified-Gene_Symbol
Genes (875): PTCHD4, MED6, METTL27, LSM14A, TDP2, ARHGAP42, SF3B2, SUSD6, GID8, SCO1, LRRC42, TRIM10, WDR53, UBE2E1, NETO2, ITM2B, MPV17L, PRR15, AGR2, KCNV1, INPP5A, ENC1, BDH1, RHBDD1, THOC3, LIPT1, ENG, VPS50, RNFT2, MPPE1, IL18BP, ZDHHC7, OGFOD2, PTTG2, SPON2, KCNK2, METTL6, OPA3, DNAJB9, CAMKMT, TMED5, PCGF6, SDR42E1, BET1L, TSTD2, ADHFE1, RMND5A, XRCC3, MAPK1, FLT4, SIRPG, ST6GALNAC3, COMMD7, CDC14A, PSTPIP2, USP3, SPRR2G, KRT83, LDHAL6B, GYS1, UCP3, HELQ, TMX3, IDH1, POLR2H, PCBP2, DEFA6, PIK3R1, LCE3D, LDLRAD4, CA12, CACNG5, ANGPTL2, DHX30, SDHB, GCC1, PMEPA1, BIRC7, BEAN1, RNF182, P4HA2, RPS6KC1, SUMO4, TMEM61, RAB40B, APPL1, CUEDC1, ME1, DNAJB14, RBFOX2, TRIM16, USP36, WDR82, SGK2, CSN1S1, WNT4, EPDR1, GPC4, LFNG, PELI1, RDH11, INTS11, ASGR1, TUBG1, TSPAN9, STOML2, UBXN7, ZDHHC3, MLC1, ICA1, EOGT, LCK, NFE2, C17orf78, KMT5B, DHDH, HNRNPLL, KLHL25, FSD1L, SLC25A11, MACROH2A1, ZFAND3, OTUB2, RAD18, SMAD3, HSD17B3, ARRDC1, MAN2C1, DENND1B, HERPUD1, ZFP3, GPR31, UBE2E2, CD79A, NTPCR, STOML1, CLDN18, GRK2, PRR30, NPR3, SMYD2, ADAT3, WDR55, IRAK1, CXCL12, DYRK3, TRAF6, IGSF6, FRK, ANKRD13D, KIF3C, EXOC3, MOB3C, POLR3K, SPA17, ATP1B1, BSG, PCSK4, GKN1, RNF122, DUS1L, B4GALT7, SMAD1, ANKMY2, GRK4, LIPG, FRMD5, TPM3, ARAF, CHCHD7, SMURF1, GIP, MS4A8, RNF11, LRSAM1, PI3, RAB5A, FRS3, CD80, B3GLCT, FAF1, PIP4P1, AMN1, LAPTM5, CAPN7, BRAF, ROM1, PRKAG1, CHIT1, CABP7, MRPS24, RASGRP4, CD276, UBE2S, LDLRAD3, TFAP4, ARMCX3, ELP3, TMEM92, ASCC2, GFPT1, MMP2, BID, TNFSF8, FBXL16, CRELD1, RRAGC, CCDC28A, MMP1, GZMA, TCOF1, THOP1, DDI2, PTPRC, ZDHHC11, CCN5, KLC3, PLK2, LTK, SGK1, KIAA0930, TTC27, TMEM14B, UBB, TNFRSF11B, CD40, MAPK9, TMPRSS4, UBE2D2, PLSCR1, FBXW12, KCNJ11, VHL, ST3GAL3, CNOT7, DNAAF4, HBS1L, GPN3, LAD1, TRA, DTNBP1, LRP10, VNN1, DYNC2LI1, WBP2, UBAP1, UBE2V1, CDIPT, PACRG, C1QC, YIF1B, DDX55, GBP2, ARMC2, SSPN, STAM, WDR88, PECAM1, CD99L2, ITPA, MYL10, GLRA2, BAP1, CFAP161, NEDD8, CENPQ, NIPAL1, DAAM2, THRA, EFNA1, ABHD14B, SEPTIN7, ROCK2, HMBS, ERBB3, MAN1A2, SMOX, TOM1L2, FLT1, TBCEL, TIMP4, HEXIM2, PSMD4, GNAQ, CAV3, RHBDD2, GLYAT, EXOSC3, GMCL2, TMEM106C, WDR77, DARS1, HFE, IKBKE, ACLY, ROS1, LAPTM4A, EPHA3, INHBA, TSPAN1, SEPHS1, DGCR8, SERPINB10, ARL6IP4, RPS25, POPDC2, TMEM139, VPS35, UBE2B, DAZAP2, MRPL28, UBXN6, MXI1, PARP6, TMEM252, NUS1, TMEM174, GGT6, DCANP1, RPS17, CFAP53, IRAK3, ADAT1, GSTM4, SOX6, EXD2, KDELR2, STUB1, RAD23A, KIT, BIRC3, AGO2, SQSTM1, WIPI2, MARCHF3, SAMD8, MATK, WDR25, FAS, UBTD2, SUSD4, SERPINB7, ERAL1, CUL4B, PDZD11, UBE2D1, CDK20, UQCRH, TAGAP, TMEM70, DMAC1, FMNL1, SLC22A9, PSTPIP1, FBF1, C3orf38, CCL22, IGF2, DYRK4, MLANA, MRPL19, GNAT2, RAB24, ANKMY1, NINJ1, TALDO1, ELOVL5, JAM3, ABRAXAS2, SPTLC1, UBE2D3, MECOM, ABCE1, SSR3, ACTL7B, FLT3, ASB13, OPTN, AGPAT2, TNFAIP8, CLEC4E, UBA1, TMEFF1, PPA2, FBXL2, STXBP1, HOMER2, DCLK2, UBE2L3, CD70, XIAP, COL2A1, GJB2, DAP, VTCN1, TRIM15, POC1B, DNAL1, ATG9A, UBE2W, SKIL, SUSD1, ZNF683, CHAC2, COX15, RNF152, ERN1, H1-2, GNPTG, FAM184A, KLRK1, EXO5, CHIC2, NSG1, KLHDC1, RCOR3, ATE1, SOAT2, IL2, RIT2, SOCS5, NDUFAF7, LILRA4, WDR73, RASGRP3, ARL10, ART4, NCOA4, CDK9, ORC3, LINGO2, NT5DC1, CDYL, UBASH3A, ALDH3B1, TSSK2, MCOLN3, TYMS, CALHM1, UBQLN4, LYZL6, BBS10, SPAG9, FUT8, USP48, ANKRD37, CCNE2, C1QTNF1, ORC4, UXS1, MARCHF5, SCARA3, TCF19, EPB41L5, GK5, MELK, EGFL7, FKBP14, AFG1L, PHF7, SLC7A8, DECR1, SMN1, BUB1, IL21, TMEM106A, SERPINB1, PTPN22, RNF115, PRMT6, POLR2K, KLRC3, CRIPTO, PLAUR, BMAL1, NDUFV3, SMARCB1, MYO9A, FBXO38, EDIL3, C10orf53, RND1, PEAK1, OR9G4, C19orf53, IL17RD, HGS, METTL5, H1-0, UIMC1, AMMECR1, CRBN, UBR3, DGKG, COA8, UBIAD1, DCUN1D1, STARD10, RNF128, KITLG, SGCB, HTR1E, ANKS4B, DHRS12, LMAN1, ILRUN, PLB1, ANP32B, CACYBP, LITAF, SPP1, RHBDD3, LMO1, NOD1, FBXO3, SIGIRR, GGA3, PDGFA, UBL3, MRPS28, ZBTB44, SFXN1, CNOT8, PTCD3, KLK7, CBLB, WDR5, PROZ, LSMEM2, RNF34, VPS39, SYT6, SLC25A25, VPREB1, PELI2, PHKG1, RMDN2, FBXO32, NEK10, CISD1, C4BPB, WDR83OS, ACAD9, ZFAND5, RHOT2, SLC35B3, TSSK6, CFHR2, SOCS2, INSR, DHX9, HACL2, ZNF35, UMOD, OCLN, NDUFS7, RPS6KA5, TNFRSF9, CHEK2, CHORDC1, MRPL10, ACTR1B, CAPZB, CTNNAL1, HSD17B7, RNF13, FBXO11, OTUD7B, IFITM1, RFC4, ADAT2, PRKCA, RNF130, PEX1, ANGPT1, EIF2AK4, SENP2, RBM4, NANS, PDE8A, GRIPAP1, RNF186, CSNK1D, GLYATL2, M6PR, ARMCX6, RFXANK, UBE2K, DNAJB2, CXCL16, ABL2, GDI2, CD58, SRC, RASGEF1B, CDC50A, TMSB10, BIK, HSPBAP1, LYN, GEMIN8, KCNA4, DDI1, LY96, RAD17, C19orf18, RPS27L, C17orf58, RFFL, MRPS2, MAP3K8, MASP1, IL24, LYZL1, ANXA5, PCBP4, SPRY2, FAM133A, FST, NPLOC4, BTN3A3, SNRNP35, PEDS1, NDFIP2, RNF7, RNF208, EGLN3, HSPA5, IL11RA, AZI2, ARMC6, USP5, SFXN2, OMD, DUS3L, SSX3, UCHL5, TRIM43, LHFPL4, VMO1, TADA2A, RNF125, GNB5, CDC7, ACOT4, SETD4, CTNNA1, DPEP2, ENTREP1, FBXL20, FBXO25, WWC3, FAM241A, MSLN, RNF4, HSD17B10, PTPA, ZUP1, SPRYD4, EPHB6, ATP5MC2, CSPP1, FCER1A, CYSTM1, TMEM126B, ADRM1, IL2RG, PTCD2, AOAH, ACTL7A, FSIP1, LYZL2, RPL26, TMPRSS5, KYAT3, IFI44L, KMO, NDST1, CFAP47, TSPAN13, MTMR12, PAGE1, LRRC71, SYK, RNF144B, HERC3, ZAP70, DNAJB8, CEACAM21, MEAK7, RAPGEF3, MTRFR, CD247, TEC, PDE7B, IL20, APOC4, MINDY3, GIMAP2, CAPZA3, CAMKK2, PRKAG2, GALNT13, ELAC1, IKBKB, RPP30, ECI1, SERPINI2, GTF2H2, PELI3, CX3CR1, SLC6A6, GOSR1, RCHY1, AIRIM, GCGR, NAE1, CFAP52, UBASH3B, RASD2, RHOBTB1, TSLP, TECR, STARD5, ELSPBP1, DDX39A, RNF114, KDM4B, POLI, EED, IFNA17, C5AR2, RFWD3, UBE3A, CTR9, CCNY, AGER, HOMER3, BCL7B, TRIM39, PGLS, HPS3, RYBP, CRHR2, NRN1, RPS27A, STEAP4, SNRK, STK40, SLC25A13, ERBB2, FAF2, ARRDC3, RIOK3, HSPA4, ACSM3, CD74, SET, RAMP1, ANKS6, CDKN1A, BCL11A, TMEM255B, SUGCT, GDE1, RPP40, MBD3, PSAT1, PSMD5, TRAPPC2, NPY1R, ZNF215, MAP2K4, DLGAP2, FGFR4, PEX7, ELAVL3, RNF5, PGM5, TUT4, EMB, EGFL8, DPH7, IFI6, ATG16L1, UBL7, PSMA7, TRIM52, RSPRY1, MCAM, LRRK2, APOBEC3G, ATXN3, PDE4DIP, PLA2G4D, ABTB3, KDR, PTMS, PCNA, ADARB2, UBOX5, HLA-DMA, PDRG1, CFAP46, IARS1, CDK5R1, RPL39L, HSPA1L, C16orf78, MTFMT, WDR33, OR10G8, RNF185, FBXO22, ACAP1, LCMT1, MAST2, AKTIP, IQCK, RBPJL, ATP5MK, IGSF1, ATP5MF, RXRA, RECQL, CDK13, OLFML2B, TTLL2, UBQLN1, ABTB1, RLIM, OR4D6, CTHRC1, TOM1, NEIL2, HOGA1, ALDH2, IL15, C1orf74, TMEM207, MAP3K7, TNFRSF19, PIK3C2A, ATRAID, POP5, COQ3, SSX4, CCS, EID3, TRPV4, PSMC4, ENTREP3, BKGD, SLC6A15, EXOSC1, ATP6V1B1, PLD3, UBAC1, WDR13, PINK1, KYNU, ACOT9, RLN1, MITF, EIF1AX, COLEC10, UGT3A1, MKKS, TPI1, PNPLA2, KCTD6, MRGPRF, RNF32, ATP1B2, TSLIG3B

Column: LSA-2019-00577_TableS1.xlsx-SUMO-1_modified-Unnamed_4; LSA-2019-00577_TableS2.xlsx-SUMO1-all-Gene_Symbol
Genes (78): BIRC3, FAF1, TAGAP, STAM, TMEM207, HGS, BEAN1, FBXW11, TRIM10, CYSTM1, UBE2I, ZMYM5, ARRDC3, RNF13, XIAP, GGA3, SUSD6, ANKRD13D, RNF130, UBE2D2, ZFAND5, ARRDC1, MLANA, UBL3, DAZAP2, RNF34, CD74, ETV5, TMEM252, PIAS2, UBE3A, UBE2D3, LDLRAD3, ZCCHC12, TMEM255B, RNF182, MXI1, ATXN3, NPLOC4, P4HA2, SMURF1, CUEDC1, RNF11, PIP4P1, DNAJB2, ERMN, ARK2N, USP5, WBP2, PMEPA1, DUS1L, TPI1, RAPGEF3, TRIM39, FOXP3, DDI1, LITAF, NDFIP2, UBQLN4, UBXN7, SMOX, TDP2, TOM1L2, TMEM139, RAD23A, RNF4, POLI, LDLRAD4, RHOBTB1, RNF128, ENTREP1, PSMD4, LAPTM5, RNF115, TMEM174, UBAC1, TMEM92, RAN

Column: LSA-2019-00577_TableS2.xlsx-Ubiquitin-all-Gene_Symbol
Genes (874): ZDHHC11, PLK2, NCOA4, TMPRSS4, COX15, EPHA3, LCE3D, GBP2, RNF11, CISD1, UBXN7, TSSK6, SLC25A11, CLDN18, EXOSC1, ATP1B1, BBS10, ARAF, AIRIM, ANGPTL2, OR10G8, PCBP4, DNAJB2, MAP3K7, SSX4, CAV3, SQSTM1, GSTM4, MYL10, ORC4, LTK, WDR82, STEAP4, DHX9, KIF3C, RASD2, ME1, RNF125, AGR2, EFNA1, OCLN, SDR42E1, ROM1, ARL10, GGT6, DGKG, CFAP161, PACRG, C1QTNF1, TYMS, BIK, RIT2, KLRK1, WDR25, ATRAID, SLC25A13, EGLN3, RNF185, RPP30, CXCL16, IL2RG, RAB40B, HSD17B10, ATG9A, PRR15, CD58, LDHAL6B, KDR, MAN2C1, USP48, TFAP4, TMEM106C, SIGIRR, UBE2E2, CCN5, IFITM1, SCO1, DAP, EPHB6, GCGR, WWC3, GYS1, RHOBTB1, LYZL2, CHEK2, PTPN22, KYAT3, CYSTM1, ART4, CTHRC1, DECR1, PEX1, CDC50A, NDUFV3, ACSM3, CNOT8, GNAT2, TMEFF1, PIK3R1, CD74, GK5, TMEM92, RMDN2, CUEDC1, SMOX, CACNG5, UIMC1, UBA1, CD80, PHF7, DCANP1, GNAQ, ANXA5, RBM4, SAMD8, TUBG1, GZMA, BIRC3, AMN1, PLD3, CRIPTO, OPTN, SPAG9, PRKAG1, MPPE1, ATXN3, CAMKMT, ACTL7A, SPON2, HOGA1, DENND1B, CA12, PLSCR1, CDK5R1, CUL4B, BEAN1, TRIM43, WDR55, MTRFR, BDH1, PGM5, APOC4, RHOT2, SSR3, TMEM70, SMN1, FAS, KCNA4, AMMECR1, RND1, CDK20, MED6, AOAH, TECR, FST, TNFSF8, UBE2S, TUT4, FSIP1, PSMC4, ADHFE1, SDHB, JAM3, MELK, KLHL25, DNAJB14, RDH11, XIAP, GKN1, WNT4, TSPAN1, TIMP4, DHRS12, IGF2, SFXN2, MBD3, RFWD3, RIOK3, P4HA2, SNRNP35, PCSK4, EIF2AK4, C17orf58, FBXO3, MACROH2A1, IL11RA, RNF32, ROS1, KDM4B, ADAT3, RCHY1, SERPINB10, PSTPIP2, HTR1E, SUSD6, SUGCT, STARD10, CHAC2, RASGRP4, CRBN, IFI44L, RYBP, UQCRH, KYNU, HLA-DMA, EID3, ATP6V1B1, OR9G4, AGER, DHDH, RPL39L, DDI1, APPL1, CAMKK2, WDR73, TMEM126B, UBE2D3, MECOM, VPREB1, MOB3C, NEDD8, LAD1, IFI6, AFG1L, NOD1, TMEM252, POP5, ELOVL5, NSG1, MAP2K4, ANKMY2, RNF7, COMMD7, PCBP2, SMARCB1, NETO2, NDUFS7, OMD, THRA, PMEPA1, RPS27L, UBE2D2, ABTB1, LFNG, FLT3, ADAT1, ZNF683, TMPRSS5, LRP10, CD247, THOP1, PTCD2, IL2, RLN1, VPS39, USP5, TCF19, C5AR2, TMEM61, DDI2, HNRNPLL, UBIAD1, ERAL1, MASP1, MAPK9, SSPN, TRIM52, TSTD2, FBXO22, UBQLN1, TRPV4, TOM1, PEAK1, FBXO11, POPDC2, IKBKB, PGLS, EXOSC3, SERPINB7, RPL26, PAGE1, ASGR1, UBE2V1, COL2A1, HEXIM2, INHBA, TSLIG3B, GLYATL2, FAF1, FRMD5, CHCHD7, ARMC2, GRK2, UBXN6, TSPAN9, CCL22, ARMCX3, EMB, NINJ1, PLA2G4D, NDFIP2, LSMEM2, HPS3, HACL2, MITF, PTMS, HBS1L, CFAP53, GPR31, LHFPL4, ROCK2, RPS17, SLC35B3, FBF1, FCER1A, NFE2, BCL11A, B3GLCT, SERPINI2, KLHDC1, PTPA, DPH7, KIAA0930, ERBB2, FBXW12, GNB5, DARS1, CD40, DCUN1D1, RNF208, MRGPRF, MTFMT, TALDO1, LINGO2, ZDHHC7, RNF128, UBAC1, PSMA7, PTPRC, CALHM1, ATP5MK, CSN1S1, ABHD14B, TPM3, MCOLN3, LY96, RNF182, SUSD1, GDI2, BID, HSPBAP1, TTLL2, NDUFAF7, SFXN1, PPA2, RASGEF1B, ACAP1, EDIL3, RFXANK, LCK, ANP32B, UCHL5, WDR77, C17orf78, PEX7, EED, DMAC1, DUS3L, DNAJB8, ARRDC3, BSG, DAAM2, PSMD5, ASCC2, TNFRSF11B, ACTL7B, EOGT, BUB1, RHBDD1, RAD23A, UBAP1, METTL5, GCC1, PSMD4, SMURF1, RXRA, SUSD4, FKBP14, CAPZA3, ANKRD37, GALNT13, ALDH3B1, FBXO32, DNAL1, POLR2H, RNF114, RPP40, CHIT1, NRN1, HERPUD1, RHBDD2, GEMIN8, UBE3A, OGFOD2, FAM241A, NPY1R, MMP2, PELI2, ELAC1, PTTG2, EXD2, CSNK1D, TRIM16, CDYL, GID8, TBCEL, BRAF, B4GALT7, KCTD6, PNPLA2, SPRYD4, CEACAM21, UBE2D1, ECI1, CTR9, SGK1, HOMER2, GOSR1, PTCD3, ACAD9, MAN1A2, AZI2, PRMT6, WDR5, HSD17B7, FBXO38, ANKS6, EPDR1, CFHR2, CLEC4E, TSPAN13, KCNV1, CNOT7, UBL3, OTUD7B, C4BPB, GPC4, RAD18, DYRK3, IDH1, EGFL7, NTPCR, CX3CR1, SLC6A6, CRHR2, SPTLC1, WBP2, GFPT1, VPS35, METTL27, CSPP1, FGFR4, UBE2E1, SETD4, CCS, MARCHF5, DHX30, SLC6A15, MXI1, NUS1, TRAF6, CD79A, CDK9, RASGRP3, ACTR1B, HELQ, PI3, SOX6, BET1L, LDLRAD4, ZBTB44, RNFT2, ST6GALNAC3, FRS3, ILRUN, HMBS, ENC1, TPI1, ABCE1, C1QC, ZFAND5, STOML2, ZNF35, RCOR3, PIP4P1, CD70, MRPL28, H1-2, SPRR2G, RSPRY1, INPP5A, GRK4, LMO1, C10orf53, DCLK2, C19orf53, NPR3, PCGF6, ACOT4, HOMER3, IGSF1, CCNE2, ZNF215, KRT83, ACOT9, METTL6, RNF5, SGK2, UCP3, POLI, DUS1L, DTNBP1, NDST1, CDIPT, APOBEC3G, SSX3, GPN3, TMEM255B, MARCHF3, SYT6, IRAK1, PROZ, CDKN1A, ADAT2, XRCC3, STARD5, CAPN7, GMCL2, LCMT1, THOC3, CDC14A, ZAP70, DGCR8, TMEM14B, M6PR, SPP1, INSR, UBTD2, EXO5, LRRC71, KLK7, MSLN, WDR53, BTN3A3, ATP5MF, PECAM1, GTF2H2, LYN, SLC22A9, C19orf18, KCNJ11, RAPGEF3, FAM133A, TMEM174, KDELR2, RNF4, TRAPPC2, VTCN1, NAE1, RAD17, ABTB3, CACYBP, STXBP1, SEPHS1, RFFL, RPS6KC1, DDX55, RBPJL, BAP1, MKKS, LRRK2, WIPI2, COLEC10, UBE2K, SERPINB1, MRPL19, ITPA, SKIL, ENG, CDK13, HSPA5, SOCS2, WDR88, ITM2B, ICA1, EPB41L5, PRKAG2, ATP1B2, TRIM39, DYRK4, KMT5B, SOAT2, RAB24, ZFP3, SPRY2, CHIC2, HFE, UBASH3B, USP36, ABL2, TMED5, SOCS5, PDGFA, POLR2K, C16orf78, MRPS24, RRAGC, DLGAP2, SRC, LMAN1, ARMCX6, RPS27A, UBE2W, NANS, PIK3C2A, CFAP52, MLANA, KIT, OTUB2, ALDH2, SLC25A25, RNF152, KLRC3, LAPTM5, EXOC3, LSM14A, ZUP1, TNFAIP8, KLC3, PLB1, RLIM, MATK, MLC1, SET, GLYAT, IRAK3, IL17RD, MMP1, MRPL10, ERBB3, PCNA, BCL7B, PELI3, IARS1, SPA17, PSTPIP1, ELP3, AGPAT2, SUMO4, TMEM207, OLFML2B, UBR3, TRIM15, USP3, MINDY3, RNF122, UBASH3A, AKTIP, SMAD1, IKBKE, C1orf74, EGFL8, MEAK7, FLT4, FRK, VHL, GLRA2, FSD1L, CTNNA1, ENTREP1, DDX39A, LIPG, SLC7A8, MS4A8, LDLRAD3, PEDS1, INTS11, RNF13, ABRAXAS2, GIMAP2, KITLG, TRIM10, ARRDC1, IFNA17, ADARB2, PDE8A, TNFRSF19, MPV17L, MRPS2, RAB5A, UBQLN4, LILRA4, UBE2B, ANKMY1, RAMP1, UBE2L3, TSLP, STK40, AGO2, RNF144B, CABP7, FBXL2, ORC3, TAGAP, SYK, LYZL6, LRRC42, NEK10, DAZAP2, PDRG1, ACLY, DYNC2LI1, FLT1, POC1B, TADA2A, UBB, NT5DC1, MAST2, RFC4, ANKRD13D, UXS1, PINK1, FAM184A, TSSK2, PSAT1, GNPTG, FAF2, HSPA4, MRPS28, C3orf38, GJB2, RMND5A, KMO, ST3GAL3, IL24, CXCL12, NIPAL1, SNRK, IL15, ELAVL3, IL21, HSPA1L, STUB1, FBXL16, VMO1, RECQL, RHBDD3, ARL6IP4, NEIL2, DPEP2, IL18BP, DNAJB9, COA8, VNN1, MAP3K8, POLR3K, BMAL1, CRELD1, TMSB10, TDP2, ATG16L1, SMAD3, PDE7B, PELI1, WDR13, OPA3, TMX3, RNF34, UGT3A1, CENPQ, PRKCA, TMEM139, FMNL1, RBFOX2, HGS, RNF186, FBXL20, NPLOC4, BKGD, CTNNAL1, IL20, LYZL1, CAPZB, IQCK, MYO9A, H1-0, SIRPG, ENTREP3, WDR33, RNF115, LAPTM4A, MCAM, ATP5MC2, GRIPAP1, PDZD11, UBL7, DEFA6, HSD17B3, MAPK1, ARMC6, ASB13, RPS25, CDC7, DNAAF4, PTCHD4, GDE1, TTC27, TMEM106A, PARP6, OR4D6, LITAF, IGSF6, TOM1L2, FBXO25, LRSAM1, CHORDC1, TNFRSF9, ELSPBP1, ADRM1, CCNY, ZFAND3, UBOX5, FUT8, TEC, UMOD, PRR30, COQ3, MTMR12, ANGPT1, CCDC28A, ERN1, SMYD2, VPS50, YIF1B, ZDHHC3, GGA3, TCOF1, KCNK2, TRA, BIRC7, CFAP46, CFAP47, SCARA3, CD276, RPS6KA5, ATE1, PHKG1, LIPT1, HERC3, ARHGAP42, STAM, PDE4DIP, SENP2, SF3B2, EIF1AX, WDR83OS, SGCB, CD99L2, RNF130, GIP, STOML1, PLAUR, CBLB, ANKS4B

Column: LSA-2019-00577_TableS2.xlsx-Ubiquitin-selected-Unnamed_4
Genes (48): PSAT1, TECR, POLR3K, APPL1, KIF3C, CYSTM1, UBA1, UBAC1, CAPZB, UBXN6, POLR2H, FAF2, UBQLN1, RIOK3, UBE2E2, UBE2D3, NPLOC4, PLA2G4D, SCO1, STAM, RPS17, UBL7, SMAD1, UBE2D1, MOB3C, UBE2D2, SQSTM1, PTPA, PLSCR1, TSPAN9, NEK10, IDH1, VPREB1, FAF1, OTUB2, TRIM52, DCUN1D1, SPP1, TADA2A, LYZL1, AKTIP, UBE2K, OPTN, FAM241A, HSPBAP1, GRIPAP1, UBE2V1, GLYATL2

Column: LSA-2019-00577_TableS2.xlsx-SUMO-1_selected-Gene_Symbol
Genes (26): PSMD4, NPLOC4, DNAJB2, UBE2D2, ATXN3, TPI1, P4HA2, UBE2D3, SUSD6, TMEM207, SMOX, TMEM174, STAM, RNF130, LDLRAD4, USP5, ARRDC1, RNF128, UBQLN4, UBAC1, HGS, RHOBTB1, RNF11, TMEM252, TOM1L2, ZFAND5

Column: LSA-2019-00577_TableS3.xlsx-Ubiquitine_HL60-Gene_Symbol
Genes (41): ANKS4B, LYZL1, AKTIP, TSPAN1, ILRUN, ALDH2, RAD23A, INVS, KCNA4, RAD18, SQSTM1, WDR88, RHBDD1, UBE2W, C1QC, OPTN, POLR3K, ARRDC1, GJB2, LYZL2, DCUN1D1, UBE2V1, GRIPAP1, UBE2D3, EID3, CYSTM1, HSPBAP1, MTRFR, LILRA4, NEK10, ACSM3, SCO1, PLSCR1, CAMKMT, PSAT1, UBE2K, EXOC5, FAF2, ANKRD37, SYK, CHORDC1

Column: LSA-2019-00577_TableS3.xlsx-Ubiquitine_U937-Gene_Symbol
Genes (18): CDK13, IKBKE, PIBF1, MYO9A, UBASH3B, UBE2D1, MOB3C, UBA1, FST, MYL10, RNF34, UBQLN1, SF3B2, KIF3C, H1-2, PTMS, ARHGAP4, DNAJB2

Column: LSA-2019-00577_TableS3.xlsx-SUMO1_HL60-Gene_Symbol
Genes (6): BEAN1, ATXN3, RNF11, RNF34, TRIM39, FBXW11

Column: LSA-2019-00577_TableS3.xlsx-SUMO1_U937-Unnamed_4
Genes (6): TPI1, RAN, ZMYM5, ZCCHC12, UBE2D2, RNF34
